Source: Rummagene, which extracts columns of genes from supplementary tables. Genes are given as human symbols even where the study used another organism, and not in the table's order.

Genes (5): HYCC1, KAT2B, PRRT2, STIM1, TEC
Column: 12864_2020_7223_MOESM4_ESM.xlsx-hccandicca-Unnamed_3
Caption: (Table 1; Additional file 2: File S1; Additional file 3: Figure S2; Additional file **4**)  Additional file 4: Table S1. The tSNE result, cell barcodes and cell type labels of (a) liver, (b) pancreas, (c) HCC & ICCA and (d) AT root datasets

Genes (68): ACSS2, ACTA2, AKR1C1, ALAS2, ALDH6A1, BCHE, CA1, CCL14, CD2, CD37, CD3D, CD5L, CD7, CD79B, CLEC14A, CLEC1B, COL1A1, CYP2A6, CYP2A7, CYP3A7, DNASE1L3, EPCAM, FCN2, G6PC1, GHR, GNLY, GSTA2, GZMB, HAMP, HBB, HLA-DPB1, HMGB2, HMGCS1, HPR, HSD11B1, IGK, INMT, KLRB1, KRT19, KRT7, LIFR, LTB, LYZ, MARCO, MASP2, MGP, MS4A1, NCOR2, NKG7, PCK1, PTGDS, RAMP3, RBP1, RND3, RPP25L, S100A13, S100A8, S100A9, SCD, SEC16B, SLBP, SOX9, SPARCL1, STMN1, TM4SF1, TM7SF2, TYMS, VSIG4
Column: 12864_2020_7223_MOESM12_ESM.xlsx-Liver-Unnamed_1
Caption: effectiveness of cell type specific gene identification (Additional file 11: Figure S7; Additional file **12**)  Additional file 12: Table S4. The statistic of select state of reported marker genes from the corresponding publications in four datasets with selected genes

Genes (25): ALDH1A1, BLNK, CD14, CD163, CD2, CD24, CD3D, CD3E, CD3G, CD68, CD79A, CDH5, COL1A2, COL3A1, COL6A1, CSF1R, ENG, EPCAM, FAP, FCRL5, KRT19, PECAM1, PROM1, SLAMF7, VWF
Column: 12864_2020_7223_MOESM12_ESM.xlsx-HCC_ICCA-Unnamed_1

Genes (66): ADCYAP1, ANXA2, AQP3, ARX, CD163, CD68, CELA2A, CELA3A, CELA3B, CLPS, CLU, CPA1, CPA2, CPA3, CPB1, CRYBA2, CTRB1, CTRB2, CTRC, DLK1, DPYSL3, GHRL, HADH, IAPP, IGF2, IRX2, KCTD12, KIT, KLK1, KRT17, KRT18, KRT19, KRT7, LEPR, MEIS2, MUC13, NPNT, PCSK2, PDK4, PDX1, PLA2G1B, PNLIP, PNLIPRP1, PPY, PRSS1, PRSS2, RBP4, REG1A, RGS2, RGS4, S100A10, S100A11, S100A14, S100A16, SEC11C, SLC7A2, SPINK1, SST, STMN2, SYCN, TACSTD2, TM4SF4, TMEM176B, TPM1, TPSAB1, TTR
Column: 12864_2020_7223_MOESM12_ESM.xlsx-Pancreas-Unnamed_1

Paper: PMC7686723
